Paper: PMC9361633
Gene lists read by software from the paper's tables and supplementary files (Rummagene). Names were converted to human gene symbols, whatever the organism studied; row order is not kept.

Column: 12863_2022_1070_MOESM1_ESM.xlsx-Positively_Correlated_Significa-Query
Caption: results showed 200 genes exhibiting the closest association with HYAL3 in TCGA-BLCA (Supplementary Table **1**)  Additional file 1
Genes (56): ANO10, ATP6V0B, ATRIP, BAP1, CCDC51, CCDC71, CDC25A, CNOT6L, CREBRF, CYB561D2, DALRD3, DAZAP2, DHX30, DYNC2I2, ELP6, HMBS, HTRA2, HYAL2, HYAL3, IFRD2, KIF9, KLHDC8B, MANF, MAP4, MAPKAPK3, MARF1, MON1A, NCKIPSD, NME6, NPRL2, NT5DC2, POC1A, PPP1R12A, RASSF1, RFT1, RNF123, RRP1, RRP9, RTKN, SAC3D1, SCAF11, SLC26A6, SLC27A4, SPACA9, TEX264, TMEM107, TMEM115, TMEM42, TNKS2, TRAIP, TUBB4B, TUSC2, TWF2, UQCRC1, YIF1A, ZMYND10

Column: 12863_2022_1070_MOESM1_ESM.xlsx-Negatively_Correlated_Significa-Query
Caption: results showed 200 genes exhibiting the closest association with HYAL3 in TCGA-BLCA (Supplementary Table **1**)  Additional file 1
Genes (50): ARID2, ARID4A, ARID4B, ARL15, BAZ2B, BCLAF1, CDC42SE2, CENPC, CHD6, CNOT6L, CREBRF, CTCF, DAZAP2, DCTN4, DOP1A, ELF1, ENTPD7, ERBIN, FAT1, FOXN3, GRIP1, HELZ, IPCEF1, LEMD3, MARF1, MAT2B, NF1, NFAT5, PPP1R12A, R3HDM2, RBL2, RESF1, REV1, RSBN1, SCAF11, SHOC2, SLFN5, SP1, STAM2, TBK1, TNKS2, TRAPPC11, UBR1, XRN1, YTHDC1, ZNF17, ZNF224, ZNF225, ZNF548, ZSCAN32
